Paper: PMC7294139
Source: Rummagene, which extracts columns of genes from supplementary tables. Genes are given as human symbols even where the study used another organism, and not in the table's order.

Column: JCMM-24-6298-s002.docx-0-Table_S2_Total_genes_of_the_blue_module
Caption: < .01, Figure 2D. Total genes of the blue module are shown in Table **S2**  Table S2  Click here for additional data file
Genes (33): AHNAK2 ARL4C ARPC1B C1QTNF3 CAVIN3 CDH6 CHI3L1 CHKA CHML CHN1 CHRNA1 CLDN16 CLGN COL1A1 DNAJB4 ESM1 FZD10 KLK8 NCOA2 NMU NPC2 PANK1 PLK2 POSTN RAB31 SEMA3A SPON1 SPON2 SPRY1 ST6GALNAC2 UNC13B UPK3B XKR4

Column: JCMM-24-6298-s002.docx-0-Table_S2_Total_genes_of_the_blue_module_1
Caption: < .01, Figure 2D. Total genes of the blue module are shown in Table **S2**  Table S2  Click here for additional data file
Genes (37): ABCA1 ARL13B CD93 CELSR2 DAAM2 ECM1 EFNA3 EML1 EMP1 ENPEP EPHB3 EPYC ETV4 ETV5 FAH FAM185A FAP FAT2 FBLN1 FBLN2 FHL1 FLNA FMOD FN1 FPR1 KCTD20 KIFAP3 MMD OTUD1 PLPP4 PPP1R13B PRR15 SH3BP4 SLC51A SULF1 TNS2 UNC5B

Column: JCMM-24-6298-s002.docx-0-Table_S2_Total_genes_of_the_blue_module_2
Caption: < .01, Figure 2D. Total genes of the blue module are shown in Table **S2**  Table S2  Click here for additional data file
Genes (34): ATF1 COL5A3 CUEDC1 GADD45B GPX8 LOXL1 LUM MEOX1 MEST MFGE8 MMP11 MMP13 MMP14 MMP2 MN1 MSN MT1M MT2A MT3 MTM1 NBL1 NINJ2 NNMT NOS2 NOX4 NPR1 NRAS NT5E OMD PAEP ROR2 SERPINE1 TM4SF1 TNFRSF11B

Column: JCMM-24-6298-s002.docx-0-Table_S2_Total_genes_of_the_blue_module_3
Caption: < .01, Figure 2D. Total genes of the blue module are shown in Table **S2**  Table S2  Click here for additional data file
Genes (34): BMP3 BMP7 CYP4F12 HNF1B KLF10 SERPING1 SLC6A12 SLIT3 SMURF2 SMYD3 SNAI2 SOX9 SPP1 SSR3 TCF15 TDO2 TEAD4 TGFB1I1 TGFB2 TGFB3 TGFBI TGM1 THBS2 THBS3 THY1 TIMP3 TMOD1 TNFAIP6 TPM1 TWIST1 VCAM1 VEGFC ZBTB8A ZFP36L2

Column: JCMM-24-6298-s002.docx-0-Table_S2_Total_genes_of_the_blue_module_4
Caption: < .01, Figure 2D. Total genes of the blue module are shown in Table **S2**  Table S2  Click here for additional data file
Genes (36): APCDD1 ASB12 CCDC80 CD109 CILP2 COL22A1 COL6A6 COMP CPE CRIP1 CRIP2 CRYAB CSRP1 CTSB CTSK CTSZ CYP11B2 CYP1B1 DAPK1 DCN DNM1 DOCK11 DSC2 GLIPR2 HAPLN3 ISM1 LRRC15 LRRC71 OLFML2A PDIK1L SAMD13 SELENOM SGMS2 SLC38A6 SPRED1 VCAN

Column: JCMM-24-6298-s002.docx-0-Table_S2_Total_genes_of_the_blue_module_5
Caption: < .01, Figure 2D. Total genes of the blue module are shown in Table **S2**  Table S2  Click here for additional data file
Genes (37): A2M ANOS1 C2CD4B C3orf80 EEF1AKMT2 ENPP7 FAS FOXA1 GSN GUCY1A1 GUCY1B1 HNRNPCL1 IGFBP6 IL13RA1 IL15 IL1RAP IL7R INHBA ITGA3 ITGAV LGALS1 LHX1 LIMK2 LMO2 LOX LRP12 MNX1 MYLK4 NRBF2 RGCC SERTM1 SH3KBP1 SNORC SNX8 SWI5 TNC VGLL3

Column: JCMM-24-6298-s002.docx-0-Table_S2_Total_genes_of_the_blue_module_6
Caption: < .01, Figure 2D. Total genes of the blue module are shown in Table **S2**  Table S2  Click here for additional data file
Genes (34): ACKR3 BCHE BCL2L1 CACNA2D3 CCL11 CEMIP CLEC11A CXCL12 FKBP10 KLK6 KLK7 MCOLN3 MS4A7 NXN PIEZO2 PLEKHB1 PRKCI PTN PVALB RARRES2 RCN3 RECQL RGS10 RNASE1 RRAS S100A1 S100A13 S100A4 SFRP2 SH2D4A SORT1 SUSD2 TRPV5 WDFY4

Column: JCMM-24-6298-s002.docx-0-Table_S2_Total_genes_of_the_blue_module_7
Caption: < .01, Figure 2D. Total genes of the blue module are shown in Table **S2**  Table S2  Click here for additional data file
Genes (35): ACVR1 ARHGAP29 CARMIL3 CLIC3 CUL4B CXCL14 DEGS1 DEPDC7 DYRK2 EVA1A FGF18 GLB1L2 GORAB HOMER3 ITGBL1 LEMD1 MED30 MEGF10 NKD2 OSMR P4HA2 PLXDC2 SERPINH1 SLC12A8 SLIT2 SPHK1 STK17B SYTL4 TLCD3B TMEM128 TMTC1 TPST2 TUBB6 VAMP4 XPR1

Column: JCMM-24-6298-s002.docx-0-Table_S2_Total_genes_of_the_blue_module_8
Caption: < .01, Figure 2D. Total genes of the blue module are shown in Table **S2**  Table S2  Click here for additional data file
Genes (37): ACOT4 ARMC5 ASPN CMTM3 COL11A1 COL12A1 COL8A2 CRISPLD2 CYP2W1 DOCK4 DOK7 FZD1 GFPT2 GPR34 H2AC15 HSPA12A KCTD18 KIAA0040 KLHL21 LYPD6B MCUB NKAIN3 NTAQ1 PDGFRL PLPPR4 RASSF2 RCBTB1 RNF212 SEC24D SKIC3 SLC10A3 SLC66A3 ST6GALNAC5 SUGCT TAF9B TMEM158 TRIM59

Column: JCMM-24-6298-s002.docx-0-Table_S2_Total_genes_of_the_blue_module_9
Caption: < .01, Figure 2D. Total genes of the blue module are shown in Table **S2**  Table S2  Click here for additional data file
Genes (36): BBS10 BHLHE41 CLIC5 CLU COL3A1 COL4A1 COL5A1 COL6A3 COLEC12 COPZ2 FRMD6 GAS1 GEM KLK5 LBH LRIG3 MAP7D2 MFAP5 MXRA5 NEIL1 NGEF OLFML2B OSR2 PCOLCE PDE1A PLEC PLRG1 PRRX1 RHOF RPL39L SCARA3 TMEM97 TNFRSF12A VANGL1 ZBED2 ZNF329

Column: JCMM-24-6298-s002.docx-0-Table_S2_Total_genes_of_the_blue_module_10
Caption: < .01, Figure 2D. Total genes of the blue module are shown in Table **S2**  Table S2  Click here for additional data file
Genes (35): ALPK2 ATF7IP2 C1QTNF5 CAVIN1 CLIC4 CNN3 COL1A2 COL5A2 CTHRC1 EGFL6 EPHX4 FAM20A FBXO32 FILIP1 FUT8 GPRC5B JSRP1 KLHL5 LRRC32 NTM PAX8 PCDH7 PCSK9 PLAU RAB23 RLIM RUBCNL SCG2 SPRY4 UXS1 WNT10A WNT7A ZDHHC20 ZNF185 ZNF521
